Gene lists read by software from the paper's tables and supplementary files (Rummagene). Names were converted to human gene symbols, whatever the organism studied; row order is not kept.

Genes (22): C1GALT1C1, GALNT6, GCNT3, FUT6, MGAT5, FUT3, GALNT2, FUT8, MGAT3, B4GALT3, GCNT2, ST3GAL4, MGAT1, FUT7, GALNT3, ST3GAL2, GALNT14, ST3GAL3, ST6GAL1, B4GALNT2, C1GALT1, B4GALT1
Column: fcell-09-806482.nxml--Gene
Caption: of Golgi enzymes associated with known pro-metastatic alterations in different cancers are provided in **Table 1**  Golgi enzymes linked to glycosylation alterations in cancerGALNT3GALNT2GALNT6GALNT14B4GALNT2B4GALT3B4GALT1ST6GAL1ST3GAL2ST3GAL3ST3GAL4MGAT5MGAT3MGAT1FUT3FUT6FUT7FUT8C1GALT1C1C1GALT1GCNT3GCNT2

Paper: PMC8703019
